Paper: PMC8358703
Source: Rummagene, which extracts columns of genes from supplementary tables. Genes are given as human symbols even where the study used another organism, and not in the table's order.

Column: mmc1.docx-0-Table_I_Antibodies_used_in_flow_cytometric_analysis
Genes (5): CD4 CD8A CTLA4 IL10 IL2
